Source: Rummagene, which extracts columns of genes from supplementary tables. Genes are given as human symbols even where the study used another organism, and not in the table's order.

Genes (5): ACSL1, ACSL3, ACSL4, ACSL5, ACSL6
Column: 41467_2021_22471_MOESM11_ESM.xlsx-Fig_S4d_f-Unnamed_1

Paper: PMC8046803
